Paper: PMC7080768
Source: Rummagene, which extracts columns of genes from supplementary tables. Genes are given as human symbols even where the study used another organism, and not in the table's order.

Column: 41431_2019_551_MOESM14_ESM.xlsx-Sheet1-Supplementary_Table_12_Genes_with_at_least_20_SNPs_with_iHS_2
Caption: complete list of the genes found with different cut-off is reported in Supplementary Tables **12**  Supplementary Table 12
Genes (35): FUT8, CNTNAP3, NCOA3, CSMD1, PEAK1, FNDC3A, PHACTR4, HLA-DPB1, HTR7, PPP1R42, HIPK3, ITCH, RBFOX2, NSMCE2, PTPRD, CNTNAP2, CCDC15, SYCP2, RNF13, STXBP5L, MELK, FHIT, FOXJ3, RALGPS2, KIAA1328, RBFOX1, PCNX1, EIPR1, VPS13B, MORC3, SMAP1, BLTP1, SPIRE1, MACROD2, VEZT

Column: 41431_2019_551_MOESM14_ESM.xlsx-Sheet1-Unnamed_1
Caption: complete list of the genes found with different cut-off is reported in Supplementary Tables **12**  Supplementary Table 12
Genes (300): ARHGAP15, ITPR2, FSTL5, MAN1A2, COL5A2, DPP6, UMAD1, ZPLD1, PTPRM, NALCN, CNBD1, ENPEP, ARHGAP26, COL14A1, WDR11, LSAMP, CBLB, UPF2, CHD6, STYK1, NPLOC4, SGMS1, PTPRD, TMEM232, CDH12, NBEA, MYO16, TSBP1, KIRREL3, CNTN5, TTLL6, HBE1, KCNE4, MACROD2, CCSER1, EPHB1, OSCP1, PCDH9, TP53BP1, NRG3, HDAC9, AP1S3, DGKH, DAG1, KHDRBS2, CEP104, DMRT1, GNE, CD96, NRG1, SV2B, TMC1, NRXN3, DCC, CNOT6, LRRTM4, SLC5A1, CACNA1C, EXOC6B, GRIK1, SH3D19, SLC26A5, CSMD2, BCAR3, EXOC2, GRIN2A, MINDY2, DSCAM, CCDC178, HLA-DQA1, ANTXR2, ATP8A2, RABGAP1L, THSD7B, TUBGCP3, MYLK, FOXP2, PJA2, ZNF57, AVL9, RARS1, VPS41, NUFIP2, FBXL13, CNTNAP4, CSMD1, L3MBTL4, CFAP70, BLM, MAPRE2, COPS3, PCDH15, SVEP1, ARHGAP42, SLC8A1, KSR2, DLGAP1, TAFA1, RERGL, FBXO34, DNM3, TVP23C, DAZL, ZNF680, ASPH, GDAP1, SWAP70, MAP2K5, SIPA1L3, ATAD5, GPATCH1, MECOM, COL24A1, SFRP4, AGBL4, ARHGAP44, CDH13, KANK1, PCNX2, PDIA6, GPC6, ZFR, TENM2, NTAQ1, EGLN1, UBE2D3, DSC3, PDHX, ZNF404, GABRB3, DYNC1LI2, TPRG1, NAALADL2, BRWD1, CAGE1, ZNF804B, OAT, OSTC, FHIT, SYDE2, MYO3A, SEC31A, KCNIP4, KDM4C, FHIP1A, TRIM9, TMX3, COX7B2, FGGY, PCMTD1, SOAT1, GPR158, AXDND1, TOLLIP, SPRN, DGKB, LAMC2, SVIL, CECR2, RRP12, ADGRA3, BRCA1, CATSPERB, CPNE4, PAK2, CIMIP4, DPP10, PRKN, INPP4B, DOCK8, BNC2, LUC7L2, GTF3C6, PDE10A, OPCML, DNAH3, EFCAB6, AGMO, COL21A1, BMPR1B, DDX50, PID1, GRIK2, WDR90, HLA-DRB1, SQLE, ABCA13, WDPCP, DPYD, CEP128, PLXNA4, TCP11L1, FOXK1, ACER3, GRM8, LDHC, NKAIN3, IFT56, LIN52, SGCZ, EYS, TYW1B, CCDC39, HELLS, RBFOX1, GDPD1, MEI1, FRMD4A, SLC4A8, LAMA2, STK10, UBE2R2, GPHN, TYW1, POU6F2, WWOX, AFTPH, HECW1, DGCR2, RBM6, NELL1, RCAN1, CDC42BPA, TCERG1, HYDIN, STK3, SMARCA2, NPNT, MCC, SUGT1, GRID1, RAB7A, FANCA, ATF6, PIK3R4, ACTR3, LRP1B, VWA2, DOP1B, CTNNA3, CCDC50, ERC2, SLCO1B1, TBC1D22A, ARHGAP11B, ASIC2, CCNYL1, NLGN1, NSUN4, MERTK, PLCB4, ATP8B4, CADPS2, TMEM212, CFAP210, DLG2, KCNB2, C7, RXFP1, HLA-DQB1, SCN2A, GLRX3, APBB2, CDK14, DAB1, IQCJ-SCHIP1, ZNF385B, ROBO1, SLCO6A1, MRPL42, PRKCA, NUDT13, ADAMTS17, TMEM135, CRLS1, EXOG, LINGO2, CAPRIN1, SLC44A1, CLASP1, SYNE1, CTNNA2, CDKAL1, PSMG2, CNTNAP2, NUF2, MALRD1, CEP89, COL25A1, CRKL, LRRC4C, ROBO2, NRXN1, DENND6A, ADGRL2, ZNF385D, SLC4A5, FER, MYO1E, EVL

Column: 41431_2019_551_MOESM14_ESM.xlsx-Sheet1-Unnamed_2
Caption: complete list of the genes found with different cut-off is reported in Supplementary Tables **12**  Supplementary Table 12
Genes (238): RC3H1, RABGAP1L, SLC2A13, HDAC9, GPR158, ASIC2, IFTAP, ZNF407, HTR1E, ELMO1, ARHGEF3, NTRK3, RPH3A, UPP2, PSMG4, SLC4A4, AUTS2, MRPL48, PLPP1, ARHGAP26, FNIP1, DOK5, SLC25A37, ZFHX4, MAP7, RXFP1, ADARB2, TTLL11, PLXDC2, MACROD2, SEMA3A, XIRP2, PRKCH, SGCZ, CFAP206, RAD18, CCDC146, COL26A1, TMEM128, CSMD1, CNTN5, PKP2, MYO5B, LGR5, ATPAF1, LRRTM4, ITGA11, DOCK3, ERC1, YTHDC2, GRIK1, RUNX2, KCNIP4, TRPC6, NALF1, SLC28A3, UNC13C, DNAH5, RBFOX1, KPNA7, CTNND2, ZFYVE9, NRXN1, APLP2, ZNF804B, DSCAM, ROBO2, ARHGAP10, RGS7, LRRC28, DLG2, CNTN4, CEMIP2, FTO, ARHGAP20, NPAS3, DOCK9, TUT4, MCC, CNTNAP2, POPDC1, SNX29, UBR3, CCDC88A, NBEA, NECAB2, TAS2R14, TYW1, NAALADL2, GRM8, ARHGAP42, SYMPK, POLD3, LINGO2, SNX30, AGBL4, PCTP, VPS8, SDHA, SAMD3, MACF1, BBS9, SDK1, CNOT2, GDA, RANBP17, MYT1L, CARMIL1, MYO5C, NRG3, TENT2, HLA-DQA1, PCNX2, ZNF728, TRPM3, OPCML, SPPL3, COL23A1, FMN1, SMYD2, ACSL6, GPC5, ZRANB3, DCLRE1C, CYP2C9, WWP1, GPC6, STK32B, MAP3K13, EIF4G3, NRXN3, ENTREP2, ATXN2, GALNT13, CSNK1G2, INPP4B, ERBB4, TBC1D32, HS2ST1, PRR4, DPY19L4, RFLNA, FRAS1, GALC, RIT2, DNAH14, CFHR3, COL25A1, FRS2, TNR, CTNNA2, ZPLD1, PXDNL, WIPI2, OLFM2, DLGAP1, ZC3H11D, PTPRK, ANO6, RPF2, NME7, ABCA13, HERC3, MAP2, SMYD3, BCAR3, FOXP1, TMEM108, RYK, AKT3, MITF, CTIF, RAB11FIP5, WWOX, RNGTT, ARHGEF4, C6orf58, B4GALT1, CNTNAP5, XRCC4, CTNNA3, SRBD1, DOCK2, ANKRD27, LSAMP, SLCO1A2, CDH13, LRRC4C, PTPRD, ROR2, TMTC2, EYS, LRRFIP1, LRP1B, EVL, RFX3, SLC4A10, HADH, TPCN1, PDE4D, CDH4, CYP2C19, GUCY1A2, LMBRD1, VAV1, PHLDB2, NRP1, PDK1, TMEM233, GALNTL6, NCKAP5, TMEM192, LAMA2, TENM2, KCND2, EFCAB13, TRAPPC9, CACNA1C, AGBL1, CFAP299, TEX2, CCSER1, CCDC170, KAT6B, FHIT, APBA2, TMEM132B, PTPRT, PCDH15, NREP, HDAC4, DAB1, MMS22L, ANO3, ZNF410, SNTG2, SLC8A1, JAKMIP1

Column: 41431_2019_551_MOESM14_ESM.xlsx-Sheet1-Unnamed_3
Caption: complete list of the genes found with different cut-off is reported in Supplementary Tables **12**  Supplementary Table 12
Genes (172): PDE4D, TTC3, WWOX, GOLGA8A, NRG3, NEGR1, COMMD10, NGLY1, TRPC4, TMEM117, MYO7A, GNAL, RPS6KA2, CFAP299, NRXN3, PALM2AKAP2, PPP1R12A, MASTL, GPC5, GRID2, PCDH9, CNTN5, DIP2C, CTDSPL, PPFIA2, RGS7, DAB1, ACSS3, STX3, P4HA1, SERPINI1, PEAK1, EGLN1, GRIP1, ESR1, ADARB2, SMYD3, DCC, TENM3, SNTG2, CLVS1, ERBB4, PRLR, ABCG8, PRELID2, AUTS2, MAMDC2, PTH2R, NLGN1, PRICKLE2, CNTNAP2, MACROD2, GABRB3, THEM4, RUFY3, ADAMTS9, NBAS, NEK7, AP2B1, ECD, DLG2, CSMD1, LRRC7, KCNE4, GPD1L, GALNTL6, HECW1, CDC42BPA, NOS1AP, ADCY8, SLC8A1, CDH4, SLC38A9, RUNX1, KCNH1, HECTD4, RASGEF1B, MAPK10, FRAS1, TRPM3, AFG2A, TYR, SHISA9, KLHL28, FLVCR1, ERC2, SAP130, BPTF, NRG1, AMPD3, PCMTD1, KCNJ6, ARHGAP26, CNTLN, CTNNA3, KAZN, PCDH15, GRM5, MCC, STK32B, ENPP1, FARS2, KCNIP4, TRIM5, MYRIP, CEP112, CNTN4, BRINP2, SLC30A10, FMNL3, TAFA2, PRKG2, PTGER3, DCLK1, FHIT, RBFOX1, DSCAM, CCDC91, FAM149B1, ACSM5, INPP4B, MAGI2, SPRED1, DHRS4, PTPRM, CDH12, GALNT2, DTNA, APBB1IP, ZWILCH, CFAP57, PTPRD, EPHB1, CATSPERE, ATP9B, GALNS, CDH13, XIRP2, NPAS3, LRP1B, KIFBP, AGR2, PRKCH, VPS41, ZNF780A, GPHN, MMP26, SESN1, CFAP70, SLC45A4, CADPS2, PKD1L1, SLC25A25, BCAS3, GRM8, CSMD3, PDE10A, COL11A1, FGGY, CACNA1C, ZDHHC11, LINGO2, CCT5, KCNMB2, GRIA1, SYNPR, MSR1, POLE, UNC5A, NAALADL2, PXK, RNF150

Column: 41431_2019_551_MOESM14_ESM.xlsx-Sheet1-Unnamed_4
Caption: complete list of the genes found with different cut-off is reported in Supplementary Tables **12**  Supplementary Table 12
Genes (257): RCOR1, RABGAP1L, TMEM87A, POLI, PTPRD, HELZ, CCDC171, SRBD1, VPS13B, THADA, RNLS, GRIA1, NCOA2, EPDR1, TECPR2, TRPC6, NRXN1, FHIT, KIF26B, CEP128, CHODL, ST3GAL3, XRRA1, VWF, GAB2, DGKI, HECTD4, SNTB1, MEAK7, CDK7, SYNPR, AGBL4, FARP2, PACSIN2, TOP2B, NAV2, FGF2, KIF1B, ERI3, NRXN3, TBCEL, SP140L, TMPO, TEX14, MACROD2, GRID2, ATP8A2, EXOC4, NRG3, SCFD2, SPAG16, CCDC91, SFRP4, DAB1, AKAP13, KLHL23, EGLN3, NTM, SPATS2, ARIH1, KCNIP4, GBF1, LAMC1, DNAJC10, CDH12, ZPBP, CSRNP3, USH2A, TAFA4, SPIRE1, CDH8, AMBRA1, PYROXD1, NUDCD3, DENND4A, WWOX, NPAS3, TRAPPC9, TMEM131, TMEM51, COPG2, UNC79, NLGN1, NCKAP5, EPB41L5, INTS14, MSR1, DSCAM, MYO3A, UBE2E2, PREX1, PPP2R2B, ANO3, HIBADH, MTFR1, BANP, GRID1, DNAJB13, KTN1, CUL2, SUMF1, FCHO2, WDR43, GFRA1, CCDC148, DENND5A, TIAM2, ADGRL2, ZSCAN22, OTOGL, RALYL, ANO4, EEF2K, NAALADL2, ADAMTS3, KLHL6, UBE3C, PRKCB, TAFA5, SCUBE2, ALG8, CREM, SHANK2, CWF19L2, STPG2, OR8G1, MSH2, NEK11, DPP10, DENND2B, ARHGAP32, SEMA5A, GRB10, ERBB4, SLC4A7, MALRD1, RAD9B, PCDH15, SNTG2, AGBL3, ABHD2, CNTNAP2, CDH18, BBS9, SLC16A12, RIMS2, PRDM16, RBAK-RBAKDN, DNAH14, ZNF385D, FSIP2, ALLC, ASAP1, AVL9, LRPPRC, MAST2, HPSE2, PCCA, DPP6, RBFOX1, LRAT, PARD3, HS6ST3, OVCH1, SLC35F1, IPPK, DNAH6, CSMD1, SYNE1, CHD2, DDAH1, PCBP3, CLDN14, TOX, ZNF438, BTBD3, CEP192, SORCS3, RASGEF1A, SNX29, NELL1, KLHL1, MRTFA, MEGF11, BTBD7, DIAPH3, PDE1C, PTPRM, ATP9A, RSRC1, HACD3, TMEM220, CDH10, HDAC4, UTP23, ABL2, XKR4, ANKS1B, THSD4, LRRC27, CTNNA3, DOCK2, ATP2B2, KIF24, FRAS1, STAU2, GPC5, PTPN12, GTF2F2, GNPTAB, CCDC169, B3GAT2, ARID4B, CSGALNACT1, LRRC7, CDH13, ZNF519, ADARB2, NKAIN2, RNF180, PLEKHM2, USP10, ANXA3, C8orf34, RELN, SYNE3, LRRTM4, LRRC4C, MAP4K4, PTPRN2, NPEPL1, SLC4A4, FYB1, XPO4, LRP1B, GALNT1, MESD, AUTS2, RHBDL2, ACER3, CNNM2, ENTHD1, MAP2K1, PTPRT, WDR70, SLC9C1, IPO7, BCL11B, CYP4F12, TXNRD1, ZFP90, PRDM5, RAB11A, NALCN, FAT3, ACACA, PXK

Column: 41431_2019_551_MOESM14_ESM.xlsx-Sheet1-Unnamed_5
Caption: complete list of the genes found with different cut-off is reported in Supplementary Tables **12**  Supplementary Table 12
Genes (271): SLC38A12, THSD7A, RIMS2, PTPRT, ROBO2, ATP9A, RPP14, FREM2, XKR9, TMEM108, EPC2, PDZRN4, XYLT1, GOLGA8A, CDH8, ADGRV1, ZC3H11A, LRP6, NUP43, LARP4, CCDC6, TRPC7, AKAP19, SPON1, CCSER1, SFTPD, SUPT3H, ARID4B, ALDH1A2, CNTNAP2, VPS13B, CDH13, CTNNA3, PXK, ADH1C, MAPK14, DLG1, TNNI3K, C18orf54, ZMAT4, ATRNL1, NAB1, TPCN2, NCOA2, NFATC3, ANKH, NOL10, SCAI, SEC22A, CNTNAP5, DLC1, RBFOX1, REV3L, HIBCH, ADAMTS12, CERS3, TLK1, GPHN, MORC1, IMMP2L, RNASET2, CCDC158, IQCH, HERC1, SNTG1, CSMD1, DACT2, THSD7B, RALBP1, OLA1, ANO3, UBR3, TMEM232, MSRA, GPC5, ANTXRL, EPB41L4A, PDCD6, RBPMS, CLEC16A, GALNT18, METTL8, LCLAT1, PKHD1L1, VOPP1, GNA12, FRRS1, SVIL, LDAH, MAP4K4, SLC9A9, RCAN2, SEMA6D, TMEM106B, COL13A1, MCTP1, TRAPPC8, LATS1, IPO8, DLG2, UNC13C, INPP4B, CHCHD6, SLC25A12, DOCK8, ULK4, ERCC6L2, EFCAB6, SLC27A6, VMP1, ZNF609, RASSF8, BLTP3A, ZBTB20, CTNNA2, CALN1, ADCK1, PRKN, MAGI1, CUX1, ZNF713, PHIP, PTBP3, STAG1, TCF12, SLC35D4, MYCBP2, FILIP1, FSTL5, SLCO1A2, KATNA1, MUC19, SDK1, CACNB4, KCNS3, SCLT1, PTPRN2, FBP2, ERI1, DPP10, LUZP2, STK32C, RSRC1, SPATA17, EPB41L3, RPTOR, HMOX2, ZNF438, RERE, PCCB, NELL1, DNAJC16, TACR3, SPATA13, ZSWIM2, TAOK3, ABHD6, ZW10, CDK19, CLSTN2, PARN, EDAR, OSBPL10, CACNB2, MACROH2A2, TANC2, HELZ, CFAP74, MFSD6, DYM, ZFAND3, SYNE1, SLCO1B1, NCAM2, MYO3A, ITGBL1, SLC16A10, RTF2, SHANK2, B4GALT5, DYDC2, HSDL2, FHIT, BICC1, SYNJ2BP, VAV3, CNTN4, KDM5A, DAB1, PPP4R2, MACROD2, MYPN, PDGFD, GLG1, UBE2E2, ZBTB35, SEMA3A, CPA6, LDB2, SCAPER, ABI1, RELN, ATP11A, RANBP17, PTPRD, KDM2B, TSHZ2, IQCJ-SCHIP1, NHSL1, ZNF407, RALGAPA1, CDH23, PRICKLE1, CADPS2, CALCB, ENPP6, MDGA2, KCNH7, HPSE2, SUMF1, VAV2, PFKP, TTC8, ARHGEF3, SKAP2, LEMD3, FBXL17, PPP4R1, TMEM220, SNX29, PI4K2B, ADAM10, GDE1, ACTB, ANKS1B, STPG2, PLCB1, MAML3, EIPR1, PLCXD3, KCNE4, ADK, PIBF1, PDE4B, COG5, PDE11A, KDM4B, ANK3, MED1, DPH6, DNAAF9, SMAD2, TTC28, XKR6, PDSS2, CDH12, DCC, RSF1, EPB41, TMPRSS11F, EYS, ASIC2, ADAMTS17, STIM2, CREB5, PCDH15, DSCAM, MTRF1, GRM3, PKP4, PIGN

Column: 41431_2019_551_MOESM14_ESM.xlsx-Sheet1-Unnamed_6
Caption: complete list of the genes found with different cut-off is reported in Supplementary Tables **12**  Supplementary Table 12
Genes (243): GNAL, RCBTB1, CDH18, ANKRD30A, FIG4, PRELID2, PTPRT, CSMD1, ZNF804B, AGBL1, CRTAP, RAPGEF4, CDIN1, RPA1, LUZP2, THSD7A, CNTN4, EZR, NRXN1, PTPRS, KCNH1, USF3, ARL15, CCDC66, CEP290, KALRN, EYS, IREB2, TBC1D5, SGMS1, EXOC6B, KIRREL3, GNGT1, GLP2R, PRKN, MYO3B, PTPRM, FBXL17, USP46, ESRRG, PRKCB, KAT6A, WWOX, DLG1, FHOD3, SPAG16, ADAMTSL1, ZNF385D, ADAM23, PPARGC1B, PLCH1, KHDRBS3, CLDN10, GABRG3, PDZD2, NAV2, COL24A1, C2orf42, ANTXR2, CARMIL1, LIPK, SHISA9, BRINP3, UBE2E3, TENT5A, DLGAP2, TLK1, SNTG2, CDK13, RUNX1, PPARA, KLHL29, ABCA13, SGCZ, PHLDB2, VIRMA, TFEC, KIAA1217, ATG7, DNAH11, TAMM41, NALF1, TRAPPC9, DYRK1A, PTPRD, C6, PPFIA2, OPCML, CYTH1, SAMD4A, SPATA16, FHIT, THSD4, DLC1, CHST9, SOX6, GPC6, TACC3, USP45, KCTD8, PCSK2, NUF2, PRB1, ZHX3, GRIK2, GPC5, TG, RBMS2, NELL1, PCDH7, LARGE1, CNTNAP5, DPP10, DCC, SAMD12, DAB1, ART3, CNTLN, USP20, NEK10, KCNT2, MEGF11, TRPS1, DDX10, EIF4E3, LRP1B, NEBL, SCN2A, CPA6, ACAP2, RERE, VIPR2, DPP6, RAB30, PDE4D, ELMO1, CTNNA3, PLCZ1, FRMD4A, BABAM2, THSD7B, DLG2, FBXO28, CPNE4, SLC1A2, GPM6A, CNTN3, IDO2, ZMAT4, SIRT1, LRRTM4, BNC2, SHANK2, SLC39A14, VANGL1, ARHGAP15, KIF16B, PLCL1, MMP26, PIEZO2, NECAB1, NDUFAF2, SLIT1, RBFOX1, ROBO2, TNIK, KCNMB2, RFX7, VAV3, STON2, INPP4B, TMC2, CPED1, SNX29, BARD1, RTN4IP1, DYTN, SNTG1, MYO5A, ANKS1B, COL23A1, TASOR, ADGRB3, WT1, KCNS3, PDSS2, LRSAM1, TAFA2, ADGRV1, MACROD2, PALLD, PDE8A, SLX4IP, PDE4B, NUCB2, ARHGEF10, FSTL5, KDM4B, STK39, LRRC4C, ARHGEF18, CSMD3, PRMT3, HHAT, MAGI2, LRP2, AVL9, RYR2, PCDH15, CDH13, CSRNP3, KANK1, CTTNBP2NL, MAGI3, POLR2B, CRMP1, CLMP, PIGK, GRID1, MOV10L1, CPA4, PARP16, ULK4, CEP128, SCN11A, UPK3B, RARB, EMCN, CCNG2, MCC, ERBB4, KANSL1, LSAMP, PSD3, GRM7, CNTNAP2, TENM4, ANO2, SPOCK3, NRG1, SERPINI1, ZNF423, CDC42BPA

Column: 41431_2019_551_MOESM14_ESM.xlsx-Sheet1-Unnamed_7
Caption: complete list of the genes found with different cut-off is reported in Supplementary Tables **12**  Supplementary Table 12
Genes (378): INSR, TENM2, DAB1, KCNB2, PCDH15, DNAH8, ALDH1A2, LEF1, SIPA1L1, NOS1, ING3, CDK8, CNKSR3, ARHGAP24, GRID1, TUSC3, SH3BP1, CEP128, FOXP1, WDR27, DOK6, WFDC3, CUBN, TMBIM4, RGS3, GPHN, LUZP2, EYS, MTA3, TBC1D12, TNRC6B, VPS13A, MAN2A1, VWC2L, GALNTL6, NUBPL, SACM1L, UBE2E2, AUTS2, XPO4, GCNT1, COL11A1, SUMF1, MICB, DNAH9, ADCK1, TRPC4, CSMD1, MSI2, ALCAM, CACNA1B, MLXIP, PLSCR2, MAST4, ENTREP2, EVI5, DCDC2, AGMO, SCP2, NAALADL2, CDH18, NELL1, ADIPOR2, CPED1, CFAP44, TSG101, APLF, XIRP2, SLC35F4, CBLB, SCML4, SYT1, CCDC171, RAP1GDS1, NCALD, LRFN2, SIK3, RBFOX1, DOCK9, COL5A1, MBD5, RSRC1, ODAD2, ATF7IP2, BTNL8, LRRC43, PRMT8, ANO3, ARSB, SORCS3, LDB2, INVS, KCNJ15, GABRA6, HHIPL2, NAV3, SND1, LRRTM4, DLGAP2, PLEKHM3, WDPCP, SYNPR, DOK5, PTGER3, ADGRB3, EPB41L3, CTNNA2, CENPP, SPTB, MECOM, LDHB, OLFM3, ADAMTSL1, ZNF148, ARHGAP42, SLIT1, TRPM3, KCNMA1, CSNK1G3, TCF12, PTPRN2, CREB5, SHOC2, DNER, PRPF4, DOCK7, CPNE4, DENND2A, ANO2, SLIT3, MYO16, MYO6, PRKCH, PRUNE2, TTC28, TXNDC16, GALNT18, STAM, PCSK5, STIM1, ZNFX1, PRKCA, ANKFN1, OCA2, SULF2, ZNF385D, ADGRL2, BCL2L13, CLIP2, PALM2AKAP2, SCFD2, FIP1L1, CNTN5, STK24, RUNX1, CCSER2, TYW1, ZNF66, ASTN2, LCLAT1, GNAL, TBC1D31, PRKAG2, DENND4C, NOC3L, STK32B, FAM13A, ITGB8, DNM1L, HTR7, CALN1, SLC9A9, TBC1D5, GALK2, CCNG2, PTK2B, ASAP2, SPAG17, GAS7, SGCG, RGS7, RPN1, STPG2, SLC8A3, MAML2, PRKCI, ARID1B, BAIAP2L1, INSL6, FBXL17, ZFAND3, MMP17, CA10, RASA3, RABGAP1L, CNBD1, AFG2A, CACNB2, DYNC2H1, PLEKHA7, ATP8A2, CCSER1, FAM194C, LPP, LRP1B, PDZD2, MEI4, CFAP53, RHBDD1, GPC5, GET1, RCAN1, CLSTN2, DPP6, FAM135B, DPYD, SNX30, PRKG1, ADAMTSL3, SORBS2, ACTR3B, COG6, SENP6, NPAS3, BANP, MTMR2, SAMD8, THSD4, MAEL, EGFLAM, PHLPP1, C14orf39, UNC5D, DMAC1, PDE11A, NKIRAS1, KAZN, TTK, RAP1A, KCTD16, FHIT, AFAP1, KANSL1, ROBO1, TTC23, GRM4, PPP2R5E, SASH1, MUC2, VAV2, HPSE2, DAW1, SH3RF2, GNAQ, PARD3B, SLF1, PELI2, PDE1A, ARMH4, FRMD4A, BANK1, PTH2R, MMP26, CELA2A, PRIMPOL, OXR1, HHAT, BNC2, RALGAPA2, PTBP2, CYSTM1, DNAJC6, CES5A, CACUL1, UPK3B, ST8SIA6, NKAIN1, RYR2, GEN1, CRPPA, THSD7B, SDK1, APBA1, ANKS1B, NFATC2, STIL, EDNRA, CLOCK, NKAIN2, MUC19, HIVEP1, ASIC2, DCC, DENND5B, RASAL2, SMYD3, LSAMP, DAAM1, KCNH7, DUS2, CHN1, PCSK2, CARS2, ATF6, MRTFB, MLPH, SGCZ, AEBP2, PRKN, IMMP2L, FGD4, PP2D1, ZMYM2, GRM8, RYR3, NALF1, CGNL1, SUGCT, MAP3K9, MACROD2, ABCA13, YES1, ARHGAP15, TMPRSS11F, TASP1, CDK14, PTPRR, CYP4F3, SBF2, PTPRM, SPATC1L, PLCE1, GRIP2, UEVLD, LRRC8B, PHF14, CYP2C19, VPS41, CNTNAP2, C12orf42, RFLNA, SERGEF, ASAP1, ENTPD1, ROCK2, ZNF280D, DYM, BEND7, NFATC1, ST6GALNAC5, FGF14, PPP2R5C, MAMDC2, ADAMTS19, TAFA2, PTPRD, HDAC9, TSPEAR, EHMT1, SECISBP2L, PIK3AP1, CSMD3, MAP4, EBF2, KCTD8, KSR2, AGBL1, ACSM3, FHIP1A, DPP10, TOX, GALNT14, SLC25A21, SNTB1, HERC4, IFT88, NRG3, PPA1

Column: 41431_2019_551_MOESM14_ESM.xlsx-Sheet1-Unnamed_8
Caption: complete list of the genes found with different cut-off is reported in Supplementary Tables **12**  Supplementary Table 12
Genes (419): CLASP2, MAP3K9, LRRIQ1, NRG3, MGMT, SORCS1, SPATA13, UBXN2A, RILPL1, ASPM, PAK5, ZSWIM5, RASGEF1B, NOL10, TMEM108, VPS13B, GRM5, LTN1, PTPRN2, CCDC186, GIGYF2, ATP13A4, TRAK1, BRINP1, VAV3, DPYSL2, RGS12, SEC23A, ERC2, DNAH8, RASA3, THBS4, STAU2, CDH12, ZNF586, AP2B1, APBB2, STK3, SSBP3, MTX2, SYNE2, RNF24, PFKP, COMMD1, CUBN, STRN, AGPAT5, C8A, MBD5, NEO1, PAPPA, DLGAP1, GBE1, GNG4, SPOCK1, TET1, TENM2, SYCP1, ALCAM, FSHR, DPY30, ARHGAP25, SLC8A1, CRB1, LAMA5, SRBD1, PPHLN1, TICRR, GRIK2, DCAF17, CEP192, FAM227B, CHLSN, CTNNA2, PLEKHA6, HTR4, KIRREL3, CDH23, STAM, ARHGEF4, MSRA, SMG1, CADPS, ZSCAN30, RIMBP2, PTPRM, LSAMP, BMPR1B, SOAT2, TRABD2B, PSG4, CCDC33, PCLO, VPS13C, UBE2E2, CNTLN, CREB5, EXOC6B, CNOT10, DCC, ROBO2, RGS6, ADGRG7, KCNIP1, PDZRN4, TSPAN15, TXNDC12, ADGRV1, SNW1, TIFA, AGTPBP1, CNTNAP2, PDSS2, PPP2R5C, STK24, WNK1, PLOD2, MAGI2, UPF2, PPP1R3A, OPCML, SLC22A10, PRKCA, NELL1, PRKACB, PPWD1, BCAR3, NLRP1, TDRD9, SH3D19, IQSEC1, CAMK2A, TRIM5, ADD2, NDUFS4, IFT57, ADAMTS2, DAB1, PLAUR, PTPRD, DLGAP2, CRISPLD2, CIROZ, ETFA, ABCC4, PKP4, RELN, WWOX, WEE2, ERICH1, ACYP2, ORC5, SLC9D1, SPAG16, APTX, CACNA1C, ASTN2, BLTP3B, TDRD12, SOCS5, NPHP4, PDGFC, FOXP1, ATP7B, CARS2, BBS9, ATE1, SYNE1, DEPTOR, ME2, NCAM2, SEC14L1, CDH13, TAS2R14, COL23A1, PTPN21, CDH4, NALF1, ZNF677, PICALM, FAM174B, ADAMTS17, ZNF710, LHFPL3, HPSE2, JAKMIP1, TAFA1, UBP1, CPNE3, ANO3, USP45, GXYLT2, ARHGAP24, GPR137B, STXBP4, FHIT, EVA1A, GALNT13, SETD2, PDE11A, ZC3HAV1, TMEM74, ORC3, CCDC171, PALLD, TACR1, GALNT10, RIC1, ZNF804B, PRIM2, INTS2, GABRA4, MDGA2, MVB12B, SMOC2, NDUFB5, ROR1, LUZP1, PDE1C, DPP10, TUSC3, TTC28, RBM6, SPAG1, FAM114A2, COL6A6, KIF20B, HECW2, KCNIP4, MSRB3, CMTM7, GDA, ERC1, GCK, CSMD1, MUC19, ATP11A, KIAA1958, TRPM3, SND1, EPG5, CBR4, NRAP, NEGR1, NAV3, KIF16B, SLC1A2, MAST4, ODF2L, NAP1L4, MSI1, MTPN, GDAP1, TNS3, PRDM5, MIPOL1, KANSL1, GRID1, SLC2A13, ATP11B, ATP8A1, FMNL2, COL14A1, NAV2, DNAAF9, NEDD4, TOX2, BANP, ZNF721, PPP2R2A, NOPCHAP1, OTUD7A, HSD17B12, EFCAB13, ANKS1B, NRXN1, SUSD1, FAM184B, NKAIN2, OTOGL, PRDM15, TMEM163, SNAPC4, EPHA5, TTC3, MSH4, CNGA1, OTOF, CCDC180, NCALD, AFF3, CCDC158, TBCA, NTM, UNC93B1, CFAP74, NFAT5, COL24A1, APBA1, XRN2, CSMD3, WDR72, PDE4D, CHST9, AFG1L, FRMD4A, PYGB, NRXN3, ADAMTS13, AGPS, RBFOX1, SOX6, CNGB3, ZMYM5, GPR158, MAPK10, VWA3B, SPATA6, MAN2A1, GFPT1, ZFPM2, PHLPP1, BTBD2, TIAM2, CCDC68, CADM2, LARGE1, TRAPPC13, LRRC4C, SSPN, TJP2, GPC5, PMS2, ST6GALNAC3, TAB2, MCPH1, IMPG2, SUSD5, GPATCH2L, CHD2, NEK6, STIM1, AGBL1, GABBR2, SEMA6D, DHRS4L2, GLRX3, CCDC178, SCN10A, VPS53, PTPRJ, ESYT2, PFN2, SCMH1, EYS, EMCN, PIAS2, ASIC2, GRM7, GRM8, CES5A, MACROD2, TMEM232, GCFC2, RPS6KA2, NDUFAF2, SLC41A2, SPRR2B, HYCC1, PCED1B, KLHL3, PDE8A, MOXD1, BBX, THSD4, ZNF385D, ZSCAN18, EPDR1, RUNX1, UBR3, RBM33, ZBTB20, CFAP161, ULK4, PLPP3, KDM4C, ZNF385B, PLEKHA8, ADCY8, HHAT, FBXW8, CNTN4, GPD1L, DENND1B, PRKCE, CDYL2, EFNA5, FBXL2, LRP1B, TRPM7, CRIM1, DPYS, MROH8, FIP1L1, ERO1B, FGF14, CPNE4, HTR7, ZFAND3, ERBB4, RNASEH2B, KCNMA1, DNAAF11, RIMS2, GPHN, COL26A1, HCAR1, GLI2, CLIC5

Column: 41431_2019_551_MOESM14_ESM.xlsx-Sheet1-Unnamed_9
Caption: complete list of the genes found with different cut-off is reported in Supplementary Tables **12**  Supplementary Table 12
Genes (390): KIAA1217, KREMEN1, RAB10, XPO7, CNTN4, ADGRL2, TMEM44, MYLK4, EYA2, ATG16L1, ZCWPW2, SCLT1, ASXL3, SHC2, GRIN2B, ROR1, SLC35E2B, CNTN1, NRG1, HEATR1, POU6F2, BBS9, INSR, CRPPA, CACNA2D3, ATF7IP2, NAV2, COA1, DOCK2, MLLT3, CPS1, ATP8B2, FOLH1, PDE8B, CSMD3, NTM, PCNX1, DENND5B, TENM2, TMEM182, ZIC1, DOCK10, ADARB2, NSL1, PHACTR3, DLG2, KCNC1, SPG7, AGAP1, CLEC16A, BICC1, EIF3E, RIPOR2, NTSR1, RIT2, UPP2, FBXO27, NSUN6, ST8SIA2, PPP1R3A, PTPRG, CWF19L2, TBC1D1, ZHX3, STXBP5L, MAP3K1, ANK2, ADGRG7, MACROD2, HACE1, NUCLEOLIN, NUMB, TIAM1, AHRR, PTH2R, HPSE2, RNLS, KCNS3, NEO1, PRKCH, CCSER1, SORCS2, GPC6, ARB2A, OSBPL8, YLPM1, SNX16, FNDC3B, TTLL11, ADAM23, VPS13B, PLAGL1, RALYL, PHYHIPL, SNX7, ARHGAP8, RUVBL1, BRAF, COL4A4, KLRD1, PLD1, MUC16, PTPRD, TMTC2, HERC1, HYCC1, WDR41, CARMIL1, CHD7, INPP5F, PTPRT, ADAM12, LRRC1, PPP2R5A, KCNJ3, EPDR1, TULP3, SMARCAD1, KLHL14, ATP10A, SUPT3H, TSPEAR, CDYL, AFG2A, ATP8A1, BTBD9, COG6, TAFA5, GABRA2, ASAH2B, EXOC6B, BDP1, COBLL1, DPY19L1, DYNC2H1, COL21A1, CTNNBL1, SLC35F4, ATP13A4, ABRAXAS1, EYS, TEX2, PSD3, EVC, NIPAL3, RPS6KA2, TAS2R14, CNTNAP2, PLA2G6, NRG3, TMEM45B, GALNT13, BRINP3, GCH1, MRPL1, TNPO3, TAF4B, DTNA, TRPM3, ARHGAP42, WDR70, DSCAM, COG5, DPYD, NAALADL2, ZZEF1, ZNF440, ARHGEF28, YIPF7, RERG, FHIP1A, DPP6, LGALS8, ARHGAP32, CLEC3A, CA10, RABGAP1L, QKI, PRKCZ, GRID1, ME3, ALMS1, RAP1GDS1, SOX6, ADGRD1, PLXDC2, MYT1L, CCDC91, CYP2A7, PDE11A, SPRED2, MUC19, BMPR1B, USH2A, KIRREL1, C8B, KIF26B, PPFIBP1, LSAMP, CPEB1, TAOK3, PPP2R2B, KL, WWOX, CADPS, CSGALNACT1, PLCG2, HHAT, ST3GAL5, WARS2, PRSS51, C7, ATRN, HBE1, STK3, CSMD1, HDAC9, USP7, IFI27L1, ZNF292, CPE, MCOLN2, BACH2, PLB1, LRRC4C, GAS2, FBXL17, U2SURP, SLC30A8, ASTN2, DYM, TSNARE1, GPHN, SLC1A7, PITRM1, UBAC2, RBFOX1, ADAMTS19, VPS36, C11orf65, PTPRM, NRCAM, FAM13A, PEPD, RUNX1, PARP1, MICU2, ERC1, SNTG1, C6orf89, NCAM2, NTRK2, EPHA5, ANKRD31, NCOA1, PHACTR4, DOCK3, GOLM1, TBC1D32, PCBP3, PTPRN2, RHOBTB1, AGRN, FNDC3A, ATP9A, SLC45A4, TNKS, NEGR1, SLC2A9, STXBP4, EGLN3, MTHFD2L, PKD1L1, GPSM1, LCLAT1, ASIC2, TOGARAM2, GNAO1, CROCC, CERT1, VPS13C, KDM4C, OXR1, TAFA1, USP6NL, CLEC3B, DDX10, TBCK, TPK1, TAFA2, DAPK1, GSTCD, ANK3, KIAA0753, GPR39, MDGA2, KANSL1, MBTPS1, SGMS1, DPP10, SPAG16, CDH11, TEAD4, LRMDA, ARMC1, PRKN, STK31, CCDC18, DNAJC15, PAXIP1, CDH13, C16orf95, PRKAG2, HIVEP2, PCDH15, RYR3, CNBD1, AGBL4, VAV2, MORC1, INVS, PRR5L, PRKG1, PBRM1, HECW1, UNC13C, CDH4, MBTD1, AGBL1, AFAP1, MAGI2, CFAP20DC, CDH12, KIAA1671, FEZ1, MAN2A1, SKAP1, FOCAD, ARHGEF26, SDK1, AK9, GRIK4, ENTHD1, NOL4, KLHDC4, NPAS3, DNAJC13, RGMA, ADGRV1, ECPAS, CCDC7, MDN1, STARD13, ST6GALNAC3, GNGT1, UBE2K, TMEM135, LARGE1, AXDND1, FER, ITPR2, TUSC3, ARHGAP24, ZFAND3, PRKCA, CHRM5, FAM13C, FHIT, NALF1, ZNF804A, SLC9C1, NDUFA12, CAPN9, HSF2BP, ALK, CEP350, KSR2, CWC27, GRIN3A, ARFGEF2, ANO3, GRID2, SP100, MAN1A1, SPIRE1, ZNF516, UNC5C, CDK13, EMCN, OPA1

Column: 41431_2019_551_MOESM15_ESM.xlsx-Sheet1-Supplementary_Table_13_Genes_with_at_least_20_SNPs_with_iHS_2_5
Caption: of the genes found with different cut-off is reported in Supplementary Tables 12 and **13**  Supplementary Table 13
Genes (27): CCDC15, CNTNAP3, STXBP5L, PEAK1, NSMCE2, RBFOX2, KIAA1328, RNF13, NCOA3, FOXJ3, SYCP2, VPS13B, EIPR1, MELK, HTR7, RALGPS2, HLA-DPB1, HIPK3, PHACTR4, SMAP1, VEZT, BLTP1, PCNX1, ITCH, MORC3, FUT8, PPP1R42

Column: 41431_2019_551_MOESM15_ESM.xlsx-Sheet1-Unnamed_1
Caption: of the genes found with different cut-off is reported in Supplementary Tables 12 and **13**  Supplementary Table 13
Genes (55): WDR90, TP53BP1, PDHX, CDC42BPA, VWA2, HBE1, TCP11L1, SLC4A8, GRIK1, COL5A2, AXDND1, HLA-DRB1, MACROD2, CRKL, VPS41, AP1S3, CAPRIN1, LUC7L2, TSBP1, UBE2R2, NTAQ1, SH3D19, ADGRL2, HELLS, HLA-DQB1, KCNB2, PIK3R4, ENPEP, ATF6, ATAD5, HYDIN, CNOT6, HLA-DQA1, DNM3, CTNNA3, TMX3, BRWD1, ZFR, NSUN4, SEC31A, PCMTD1, LDHC, FBXO34, OSTC, GRIN2A, DAG1, CFAP210, DAZL, MAN1A2, ZNF385B, TYW1B, DOCK8, ZNF680, MEI1, CCNYL1

Column: 41431_2019_551_MOESM15_ESM.xlsx-Sheet1-Unnamed_2
Caption: of the genes found with different cut-off is reported in Supplementary Tables 12 and **13**  Supplementary Table 13
Genes (28): EIF4G3, ATXN2, DOCK2, LINGO2, COL25A1, CARMIL1, ZFHX4, SDHA, APLP2, TMEM128, CCDC170, SDK1, SLC4A10, SNTG2, CYP2C19, GALC, MAP2, POPDC1, NRP1, RPF2, DNAH14, DLG2, RNGTT, MCC, UBR3, TAS2R14, RAD18, IFTAP

Column: 41431_2019_551_MOESM15_ESM.xlsx-Sheet1-Unnamed_3
Caption: of the genes found with different cut-off is reported in Supplementary Tables 12 and **13**  Supplementary Table 13
Genes (23): STK32B, CCT5, P4HA1, PCDH15, FAM149B1, ABCG8, ATP9B, CATSPERE, GRM8, CCDC91, COL11A1, AP2B1, DHRS4, PTH2R, GOLGA8A, RUFY3, SLC38A9, SNTG2, NBAS, MYRIP, ZNF780A, SMYD3, CADPS2

Column: 41431_2019_551_MOESM15_ESM.xlsx-Sheet1-Unnamed_4
Caption: of the genes found with different cut-off is reported in Supplementary Tables 12 and **13**  Supplementary Table 13
Genes (29): RIMS2, CNTNAP2, LRRC7, PYROXD1, GRID2, SEMA5A, LAMC1, TECPR2, CCDC171, TMEM51, MYO3A, AGBL3, ENTHD1, MSR1, XPO4, AUTS2, CEP192, RAB11A, THADA, NPAS3, NUDCD3, ERI3, CDH8, ST3GAL3, TRPC6, FAT3, DIAPH3, DENND5A, INTS14

Column: 41431_2019_551_MOESM15_ESM.xlsx-Sheet1-Unnamed_5
Caption: of the genes found with different cut-off is reported in Supplementary Tables 12 and **13**  Supplementary Table 13
Genes (30): DLG1, KATNA1, RTF2, PXK, PLCXD3, TTC8, CTNNA3, SCLT1, TNNI3K, HIBCH, DYM, ERCC6L2, PCDH15, MACROH2A2, UBE2E2, TSHZ2, ANKH, RIMS2, RALBP1, CLEC16A, KCNH7, DLC1, ZFAND3, SLC25A12, PTBP3, KDM2B, MUC19, ANK3, LATS1, ADAM10

Column: 41431_2019_551_MOESM15_ESM.xlsx-Sheet1-Unnamed_6
Caption: of the genes found with different cut-off is reported in Supplementary Tables 12 and **13**  Supplementary Table 13
Genes (22): KCNT2, SPOCK3, C6, BABAM2, MAGI3, RFX7, ANKRD30A, KIRREL3, ERBB4, IREB2, PRMT3, UBE2E3, PTPRD, ULK4, ESRRG, CTTNBP2NL, GNGT1, THSD7A, LARGE1, NELL1, RCBTB1, SLX4IP

Column: 41431_2019_551_MOESM15_ESM.xlsx-Sheet1-Unnamed_7
Caption: of the genes found with different cut-off is reported in Supplementary Tables 12 and **13**  Supplementary Table 13
Genes (45): CGNL1, CNTNAP2, SYNPR, SGCZ, PLSCR2, MAST4, NPAS3, ARHGAP42, NKIRAS1, PPA1, TYW1, CLOCK, ADAMTSL3, CREB5, GRM8, SCML4, CTNNA2, INSL6, ENTREP2, ZNF148, BANK1, DNAH8, WFDC3, SAMD8, CSMD3, UBE2E2, STAM, SERGEF, SACM1L, DAAM1, SDK1, PTPRD, COG6, PRKN, HHAT, STIL, ALDH1A2, ZNF66, MAN2A1, GRIP2, ZNF385D, XPO4, TTC28, PP2D1, LDB2

Column: 41431_2019_551_MOESM15_ESM.xlsx-Sheet1-Unnamed_8
Caption: of the genes found with different cut-off is reported in Supplementary Tables 12 and **13**  Supplementary Table 13
Genes (59): FOXP1, APBA1, PDE11A, DENND1B, SETD2, KCNIP1, ETFA, NTM, ODF2L, SNAPC4, FAM227B, CNOT10, NLRP1, XRN2, SSPN, ORC5, RELN, CDYL2, EPG5, TRABD2B, TICRR, GIGYF2, KANSL1, AGPS, CADPS, ATP8A1, HTR4, LRRIQ1, VAV3, TAB2, RGS6, CHD2, ANKS1B, CNGA1, PDSS2, ZMYM5, CSMD1, ASPM, BRINP1, GFPT1, GLRX3, TRIM5, BANP, CEP192, TRAK1, CLIC5, STK3, NCALD, LRRC4C, NRXN1, MAPK10, LSAMP, RILPL1, CHST9, WNK1, PIAS2, STRN, DAB1, TJP2

Column: 41431_2019_551_MOESM15_ESM.xlsx-Sheet1-Unnamed_9
Caption: of the genes found with different cut-off is reported in Supplementary Tables 12 and **13**  Supplementary Table 13
Genes (58): PDE8B, MAN2A1, ENTHD1, CDH11, HYCC1, CDH13, DOCK2, HEATR1, PCNX1, SGMS1, ATG16L1, MICU2, NEO1, DOCK10, OPA1, PBRM1, ASAH2B, NTRK2, RHOBTB1, INVS, STXBP4, PHYHIPL, XPO7, SMARCAD1, NOL4, LGALS8, STXBP5L, PLD1, CLEC3A, MLLT3, CWC27, CAPN9, MDN1, TMEM135, ZFAND3, HBE1, DOCK3, VPS13C, PPFIBP1, TUSC3, PTPRD, GAS2, CACNA2D3, ANO3, RAP1GDS1, MAGI2, GRIN2B, PTPRN2, ALMS1, WWOX, TAS2R14, RAB10, FAM13C, STARD13, EVC, GRID1, EXOC6B, WDR41

Column: 41431_2019_551_MOESM12_ESM.xlsx-Sheet1-Unnamed_13
Caption: no evidence for stratification (Supplementary Figs. 4 and 5). A meta-analysis of GWAS with **10**  Supplementary Table 10
Genes (6): FAM174A, MID2, OR51V1, KCTD17, GALNT18, LCORL

Column: 41431_2019_551_MOESM12_ESM.xlsx-Sheet1-Unnamed_14
Caption: no evidence for stratification (Supplementary Figs. 4 and 5). A meta-analysis of GWAS with **10**  Supplementary Table 10
Genes (6): USP47, IL2RB, HBD, MYO3A, TUG1, ST8SIA4

Column: 41431_2019_551_MOESM17_ESM.xlsx-CARL-GENE_ID
Caption: found in the INGI cohorts are reported in the Supplementary Notes and Supplementary Table **15**  Supplementary Table 15
Genes (44): PRAMEF2, SIGLEC1, FOXD4L5, OR11G2, KRTAP1-5, GABPB1, EPB41L4A, GRK1, TSPAN16, DEFB126, PDE4DIP, THEMIS, MTNAP1, SLC5A4, ATP2C2, RBBP6, MRNIP, LFNG, EFCAB13, GJB4, MYO1C, RUVBL1, MCEMP1, BTN3A3, HSPD1, IFNA10, KRTAP1-1, SDCBP2, RBM5, OR6C76, PKD1L2, APOBEC1, HLA-DRB5, SDC3, CD36, ZNF527, CDH23, ZNF816, AFF3, PSORS1C1, IFI30, PDIA2, COL6A5, ZFPM1
